Source: Rummagene, which extracts columns of genes from supplementary tables. Genes are given as human symbols even where the study used another organism, and not in the table's order.

Genes (787): TMEM119, LGALS1, ANGPTL4, CHTOP, EPAS1, HRAS, KCNJ6, PCSK9, NFKB2, PPP1R14B, SUMO3, MTA1, INSC, INAVA, KCNE3, GNPAT, TRPM2, CEBPD, WNT11, SPINT1, TREM1, USP9X, LYZ, RNF17, PORCN, HNRNPA2B1, LIMA1, FAS, TMEM106A, RAET1E, CRBN, CARD8, GATA6, DGAT1, RNASEL, MYF6, TCL1A, IL6, SCAI, AP2B1, KLF2, HSPB1, NFYC, GNL3L, F13A1, TET1, EHF, LRG1, ADAMDEC1, ADAMTS5, KEAP1, GHR, AGA, MYOF, SPIN1, CDKN2A, CGAS, TLR10, GIP, RNASEH2A, ETV5, FTMT, CLEC10A, PLCG2, CD5L, SOX3, PIAS4, DUSP1, BCL2A1, C3, PRKAA1, CD44, RNF31, NOP58, CCN1, NRAS, PPARD, CARD9, IL17F, FGF2, MUC1, IFRD1, FGG, ITGA9, FOXO3, FCGR2B, ESR2, MAPK1, ERBB2, FCGR2A, IL13, BPIFA1, RPP38, PROK2, EZR, LILRA5, RNASEH2B, LMAN1, IFNB1, IRF6, LMO2, SIGIRR, DAPK1, PELI2, HADHA, NLRP2, OSM, INSR, IKBKG, NR3C2, CES1, PRKD1, FLT4, CD93, HDAC3, NLRC3, ZEB1, BIRC5, KLF5, IL4, NOSTRIN, HBB, OGA, PTH, PRKAA2, PRL, NEIL2, NLRP6, UBL4A, CXXC5, GATA4, EIF4E, SOX1, LAMB2, EGF, SOST, CD24, CLEC4D, FBXL16, NPM1, PDGFC, TRAF3, MALT1, SMARCA4, PIK3CG, CD8B, DPP4, LRRC8C, F2R, IL1B, TLR4, PTGER4, ZNF281, IL10RA, SEMA6A, DUSP11, GSK3B, SOD2, STING1, NLRP3, EPOR, GATAD2A, RAG1, RETNLB, IGF1R, WT1, CALCA, SPARC, TRPV4, ZNF395, GPSM3, CHD3, MAFB, B4GALNT1, IL13RA2, PDK4, TCFL5, PDE5A, IL5, GGN, IL22, CSF2, DMD, DAGLA, THRA, MAPK7, ELP1, STAT4, CSTB, TNFSF11, HGF, GLRX3, NFYB, KLF4, GAB1, PPM1L, ADAM10, NLRP1, IFNA2, PILRA, SOD1, GHRL, PYDC1, VEGFA, PLCG1, FOXI1, SLC7A2, BTK, SOX17, ANKRD13C, PLK4, NR2F2, GPS2, PLK1, CLDN1, MXD4, TRA2B, TEX10, ADRB3, KDM1A, CD69, CYP2C8, CCDC3, SIRT1, PROC, CSF1, ADIPOQ, CASP8, LILRB4, MMUT, ZNF184, ATP6V0A2, BTRC, TNK1, HMGA1, NR4A3, COP1, IL4R, BAG4, IL17A, APC2, DPYSL2, SAA1, BDNF, ALDH1A2, IRAK1, PDCL3, HCST, CACNA1A, EMP2, GRN, DMP1, CUX1, TP53, HK1, CX3CL1, KCNK9, CHUK, FGF4, YAP1, MYB, CASP6, AOPEP, BCL2L11, USP50, NLRP7, AGER, LBH, GPBP1, KLF6, CLIC1, CCL5, CASP1, TET2, TLR9, MRTFB, TBK1, GPAT3, TREX1, SKI, IFNAR1, PLAU, CARD18, AHR, MYC, FZD9, RGS20, PIP5K1B, ST8SIA1, VDR, KDM3B, CFTR, GBP1, PRDM16, PRKACA, SYK, BRCA1, PRSS2, LIPG, CFB, HAMP, HEPH, PDK2, AZU1, SNRK, ZC3H12C, ACKR2, CTSB, FRAT2, MST1R, PRKCE, TGFA, CSF3, AXIN2, SLC12A6, AQP1, SENP3, PLK2, CD47, FOXC2, ITGAM, VCAN, NGLY1, IL10, PPARG, PPP2R5A, GPS1, NFKBIZ, FASN, STAT1, ELAVL1, ELOVL3, PILRB, CTSC, IRF2, NOS2, HSPA9, P2RY12, GTF2IRD1, TRG, PPIF, TLR2, E2F4, ACP1, TREM2, POU2F2, NR4A1, NUBP1, ETV4, MYD88, RAD51, RGMB, CEACAM6, IL3, LAG3, RGS10, C1QTNF12, USP19, SLC52A1, GIPR, COL9A1, NONO, HIC1, FOLR1, ACE2, CAV1, FTL, COQ7, LPIN1, GJC1, SIGLEC11, F2, PDPK1, LDLR, PANX1, IRF7, LRP6, TGFBR1, ZNF148, ZBTB10, BRD7, CREB1, BHLHE40, ITK, TWIST1, IL27RA, DVL3, LGR4, PLA2G7, IKZF1, NFIX, YTHDF1, DKK4, POPDC2, IKBIP, CISH, SRF, FKBP5, PLA2G6, CFLAR, NFYA, SOCS1, C5, IHH, PTGS1, LCN2, RPSA, MSR1, PPARGC1A, TARDBP, NR1H2, MUC2, TLR3, LPIN2, SMPD2, PAK1, ESRRA, VEGFC, ORM1, MAP2K1, CTNNB1, ZFP36, FGFR4, CD36, IL36A, HNRNPF, CP, PLG, ORM2, PGR, IL17C, RPTOR, GAST, ADGRL2, CARD16, RELB, PML, CEBPA, CLPX, PRSS8, MAP3K8, MAPK9, E2F3, AR, RDH16, RIPK2, IRF1, TRIM24, ZBTB1, ITCH, GSDMD, BCL6, ADORA2B, EGFR, CITED2, TNFSF12, SLC22A3, UXT, CASP4, LGR5, NRP2, VSIG4, IFNA4, NPC1, SOX2, TBX5, SOX4, ILF3, VASP, NFKBIA, PPARA, TPH1, TRIM16, JUND, SLC7A11, INPP5D, FZD8, FOXP1, PELP1, NR1H3, NOG, HRH3, IL17RA, OPA1, SCD, RRAD, BMP7, WBP2, CERK, ROR2, CPTP, AIRE, AGT, STK40, NCOR2, YWHAZ, C5AR2, PLA2G2E, MXD3, TNFSF10, ASXL2, CTSG, CRK, CEBPB, LGALS3, PTPRC, CCR2, RPL13A, ADTRP, FOXM1, CEACAM5, SUMO2, DICER1, RXRB, IL17RD, RBP4, ADAMTS12, EDN1, NOTCH1, RIGI, NCOA2, ILK, TNIP1, NEU1, PTP4A2, MR1, TRIM21, NAAA, S100A8, TRAF3IP2, HES3, MRTFA, IFNG, KCNJ10, ARIH2, TF, PYDC2, STAT3, SNAPC5, PGRMC1, BUB1B, MARCHF2, GSKIP, E2F1, SIRT4, INSIG1, CEACAM21, CCL2, SETD2, CXCL10, CTDNEP1, DDX19B, SRGAP1, CDH13, ASIP, MRAS, SFPQ, PRDM1, IL6R, GIT1, IFNLR1, WNT3A, OAZ1, DTNA, SNCA, PRKAG3, ITGA1, UCHL1, IRF3, GPC2, RXRA, GBP5, CERS5, TNFAIP8, CXCL8, CAV2, IKBKB, JUNB, GGT7, LGR6, APP, KNG1, PSTPIP2, PHGDH, TICAM1, APOE, ARRDC3, CX3CR1, RGS4, CEBPE, DSP, CYBC1, NF2, NR3C1, DYSF, SLAMF9, PLA2G2D, MYT1, IL33, USP24, ODC1, STAT6, MSH3, PTPRA, BCL2, GMNN, PTPRE, RNF152, GLUD1, PSEN1, IL15, ASXL1, ATN1, VHL, A2M, ERBB4, CLEC4G, ANGPTL2, SLC15A4, FOXO1, CD38, COL18A1, ABCD2, CCL19, CMPK2, ITPR2, OPRK1, DGKZ, TGFB1, ZNF598, IGF1, ZMPSTE24, ATP7B, IFIH1, SULT1E1, TNF, ABRAXAS2, SPHKAP, ITGAX, DDX6, IRF4, APOD, RORA, AQP7, KRAS, MEP1A, PFN2, S100A9, GPR132, LAMA3, TSC2, NAMPT, TPR, PELI3, IGFBP2, CLC, RC3H1, METTL3, BMP10, NFKB1, PTPN22, FAM3B, TERT, IL23A, CDC23, PPRC1, B3GNT2, IL33R, GFI1, TICAM2, STS, FDPS, TP73, LAMC3, PSMB11, VGLL4, SPI1, SPINDOC, CEACAM7, PDLIM2, HIF1A, PTEN, ARF1, FRAT1, IFNGR2, ARHGAP35, TRAIP, CRP, C8orf44-SGK3, BAG2, S100A4, HSF1, IGF2, RCE1, LIN7C, TNFRSF1A, DBF4B, SERPIND1, STX11, ARRB2, NFAT5, HECTD3, FGF8, SPATA2, TNFAIP6, MDK, HRG, BTG2, TCF7L2, ARRB1, FDX2, GLI1, TCF3, IFI16, NT5E, IL12RB2, TAFA4, CACYBP, IARS1, IRGM, LRRFIP2, TRPC1, LRPAP1, FOS, LDB1, WIF1, F12, PTGDR, BMAL1, TGFBR2, MUC13, NOD2, QKI, TGM2, PSEN2, WBP11, BID, TP63, AIM2, FGF19, LRP5, PGD, CORT, FGF12, RAG2, BANF1, THRB, HTT, PTX3, IL1RN, JUN, SERPINE2, SGPP2, IKZF2, MAS1, JUP, JAK2, ALOX15, ACOX1, MEF2A, KLK5, NR5A2, FDXR, SMARCA5, FANCC, TPPP3, APOL1, PHB1, PRKD2, CCL3L3, IL36RN, ESR1, MKNK1, UCP2, GATA2, MERTK, FZD1, B2M, SLC9A9, GFRA1, IL2, GCG, IL21, SOX7, CASR, TCF4, PRKN
Column: Table_1.xlsx-Table_S1_5-Table_S1_5_Over-representation_of_DEGs_in_upstream_regulators_IPA
Caption: with respect to GO terms with immune system functions as the top categories ( **Supplementary File 1**)  Click here for additional data file

Genes (119): RAC1, GRB2, PRDX1, EIF3F, MIF, LYN, AK4, EGLN1, EIF3I, SDHA, CLEC4C, PRKACB, VAPA, YWHAG, NOS2, SCAMP1, NIBAN1, ABCC1, FGD2, RDH10, ADM, ASS1, SRPRB, SCAMP2, B4GALNT1, CD9, AAAS, SLC9A9, VCAM1, P2RX4, DNMT1, GSTA2, UXT, GOLT1B, SERPINE1, HADHB, UCHL1, FBN1, CXCL8, NTRK1, ARHGAP9, NDUFB11, PIK3CB, FKBP1A, PKM, CREB3, GSTM1, SLC9A7, TMEM17, UBC, SDC1, P4HA2, PTGR1, MAP2K1, ERGIC1, SH3KBP1, FCGRT, OXLD1, CAV1, MTR, HLA-E, CFH, AGO4, HK1, SUCLG2, ARHGEF6, CAMK1D, TFAP2C, HFE, TFRC, MT2A, GSTA5, FABP3, ORM1, YIPF3, AP1B1, TALDO1, ESD, UNC93B1, ARHGAP15, LOX, FN1, RNF180, FOSL2, SIDT2, CCDC8, PFKP, LDHA, KRTAP12-3, PGD, ME1, CAMK1, ZDHHC17, GBE1, ANTXR2, PAK1, CNDP2, ITM2B, RPS4X, ANXA2, HIGD1A, PROCR, UGDH, SMURF1, PTCH1, SURF4, SERINC3, FCER1G, UQCRC2, ERGIC3, DDRGK1, NPC1, STING1, ADAMTSL5, SLC39A4, LAPTM5, NCK2, AFG3L2, CYP27A1
Column: Table_3.xlsx-Table_S3_1-Unnamed_2
Caption: 110 and 120 genes dynamically altered by BALB/c and C57BL/6 host responses respectively ( **Supplementary File 3**)  Click here for additional data file

Genes (110): FN1, EGLN1, HLA-DPA1, CDA, CLIC4, FKBP1A, FASN, AK4, PC, GPC1, HSPB1, GRHPR, NPY, GRHL3, ARHGDIB, ERGIC1, TLR4, ESD, HSP90AA1, GRHL1, PGAM1, OXLD1, HK2, RAC1, MAP2K1, NOG, PROS1, C1QC, PLA2G4A, XPO7, RDH10, SLC9A9, FCGRT, LDHA, S1PR2, ADRB2, HMOX1, NHERF1, ARHGEF6, HK1, FOSL2, RELN, PGF, NIBAN1, SLC3A2, PKN3, CSRP1, ZDHHC17, LPAR1, CREB3, FABP3, NTRK1, P4HA2, GRB2, ANXA2, SORL1, CD63, IFNGR1, CD109, CTSE, BMP2, INS, F10, UGDH, FCER1G, MET, C1QA, PPIF, MEP1B, GNA13, APP, CNPY3, SLC7A2, GRK6, ARHGAP15, PLOD2, PPP2CB, CYP27A1, CCDC8, NDRG1, SPRED2, VCL, SLC22A4, PGM5, NOS2, BSG, GPRC5B, LRP8, ACVRL1, HSPE1, NT5E, LBR, EXOC4, GSTM1, NADK, CD9, PFKP, MAP3K8, SNX8, LFNG, CLEC4C, HLA-DMB, VEGFA, GBE1, FAM162A, NCKAP1, LGALS3, HLA-E, CD81, C1QB
Column: Table_3.xlsx-Table_S3_2-Unnamed_2
Caption: 110 and 120 genes dynamically altered by BALB/c and C57BL/6 host responses respectively ( **Supplementary File 3**)  Click here for additional data file

Paper: PMC10175952
